Paper: PMC5751310
Gene lists read by software from the paper's tables and supplementary files (Rummagene). Names were converted to human gene symbols, whatever the organism studied; row order is not kept.

Column: ijms-18-02709.nxml--HSP_Names
Caption: chaperonin families HSPD/E (HSP60/HSP10) and TRiC (also known as chaperonin-containing TCP-1 or CCT) [7] (**Table 1**)  HSP Proteins Subfamilies—ClassificationsHSPBHSPB1HSPB2HSPD1HSPAHSPA1AHSPA1BHSPA2HSPA5HSPA8HSPA9HSPCHSPC1HSPC2HSPC3HSPC4HSPC5
Genes (12): HSP90AB1, HSPA1B, HSPA2, HSP90AA1, HSPA5, HSPB2, HSPB1, HSPD1, HSPA9, HSPA8, HSPA1A, PSMA7
